Gene lists read by software from the paper's tables and supplementary files (Rummagene). Names were converted to human gene symbols, whatever the organism studied; row order is not kept.

Genes (55): LIG1 IFI27 DDIT4 AFAP1L2 CENPU MCM5 NCOA4 FCER1A PLAC8 CRYBA4 RDM1 PLXDC1 APOBEC3A NUDT4 ICAM4 ACSM3 GLRX DHRS3 ITM2B AGTRAP OAZ1 GSTO1 BSG PSAT1 OTUD5 MYL4 GADD45G PLIN2 IFI27L2 TARS1 AHSP ANXA1 RGS2 SULT4A1 TOP1 HBB CD2 BLVRB PRKACB AKR1C1 GATA1 LCN15 TRIM10 SOS1 RSAD2 BDNF LXN RCAN1 TMCC2 PARVB SIGLEC6 MYC HSPA5 KLF1 ZBTB32
Column: media-2.xlsx-Monocyte_Culture-Unnamed_22
Caption: gene expression profile as identified by the FindAllMarkers function in Seurat (Figure 2C and **Supp. Table 2**)

Genes (68): PHGDH SYNGR1 HSP90AB1 MPO ARAP2 PSME2 RPS18 VAMP8 BEX4 NUCLEOLIN PLAC8 PTPRCAP HMGB1 SH3KBP1 PRKDC CCNG2 RUNX3 TRIB2 SNRPB RANBP1 MLLT3 MSH6 GIMAP7 RGS1 DNMT1 FMNL1 SLC4A7 CD69 TNFSF8 IMPDH2 RPS4Y1 RPS4Y2 RCSD1 IRF1 CDK6 RPL28 FAR2 SPINK2 PSMB9 LAIR1 CCL2 MT1M RPL3 JAKMIP1 SSRP1 C6orf141 NPM3 ITGA4 DST GADD45G BEND5 RPL12 UNG CDCA7 CCL4L1 CCL1 RPS3 PARP1 TMEM176B CENPX SH3BP5 CD79B MMP9 NOLC1 FCHSD2 MYC LMO2 NFKB1
Column: media-2.xlsx-Monocyte_Culture-Unnamed_26
Caption: gene expression profile as identified by the FindAllMarkers function in Seurat (Figure 2C and **Supp. Table 2**)

Genes (117): MPO MNDA CNTRL IRF8 CDCA3 SPTBN1 H2AC20 BARD1 LAIR1 DST MIF KIF15 CENPX RRM1 CCL2 TFEC PHGDH MCM6 BIRC5 CIT LBR RHAG CCL4L1 CLSPN GPR35 APP DNMT1 AURKB MSH6 HIC1 SMC2 PSAT1 INCENP HSP90AB1 CDKN3 CENPF EIF4EBP1 CENPW EZR TAGAP RNASE6 FMNL1 TMPO HMGB1 HOXA10 NOLC1 EZH2 TUBA1B ID2 PLEKHA5 OLFM1 PARP1 CENPE ATAD2 NCAPG2 CKAP5 ATP6V0A2 USP1 RPL3 RPS3 H2AX PRKDC CST3 H1-5 SNRPB CEP55 SSRP1 CDC20 MKI67 KIF14 H1-4 TUBB MYBL2 DIAPH3 PSMB9 ANPEP DDT NPM3 BUB1 DLGAP5 RAD21 CDCA2 CDCA8 ARHGEF39 RUNX3 GMNN ZFYVE16 RANBP1 CCNB1 PKMYT1 LMNB1 CCNF H3C15 CASP1 TOP2A MED13L IMPDH2 H1-3 NUF2 NUCLEOLIN MT-ND6 C1orf162 ATAD5 SH3BP5 CCNB2 AGL CD69 PRR11 GPR84 ASPM ERCC6L FOXM1 CCNA2 SOX4 KIFC1 HNRNPAB NCAPD2
Column: media-2.xlsx-Monocyte_Culture-Unnamed_30
Caption: gene expression profile as identified by the FindAllMarkers function in Seurat (Figure 2C and **Supp. Table 2**)

Genes (236): THBS1 MIPEP GAL SLC40A1 CNST GJA1 GADD45A TBXAS1 RASL10A BRI3 PLPP2 TMCC2 NT5C3A NCF4 FAM89A MYLK RBM38 NFE2 PTGER4 FOSL2 ARSF P2RX1 OTUD5 ARHGAP21 SDCBP BST2 CD274 FKBP1B KLHDC2 HBB ALOX5AP CTTNBP2 IFI27 MTURN S100A6 MYL4 CMAS OGN GRAP2 ATP1B1 PRTFDC1 AMD1 CLU ABLIM3 SQSTM1 SQLE CALM1 DRC1 INSIG1 RUNX1 PLXNC1 PPP1R15A WBP2 LGALS3 RGS18 NET1 TOP1 CD84 TSC22D1 PLK2 ARHGAP18 PRKACB ITM2B EPB41L1 CTSA MMD TREM2 HBG2 NEXN FPR3 CTSK HACL1 TMEM40 ATP6V0B YPEL3 CITED2 SCN2A IFIT2 CFLAR GCLM PPP1R35 H2AC6 LY6G6C CTSS CYP51A1 EGFL7 NCF2 FBLN2 SH3BGRL3 ITGA2 GNG11 GLIPR1 EGLN3 TSC22D3 CD2 TIMP1 RAB27B OAZ1 CD37 PHLDA1 CCND3 CSTB ALDH1A2 NCF1 GUCY1B1 STAC3 TAGLN2 HSP90B1 RHOC FHL2 ISG20 IFIT3 DCSTAMP PXDC1 TNFSF10 TST ANXA1 PYGL DAB1 PITPNM2 NFKBIA RIOK3 ACSM3 ISCA1 F2R LGMN LRRFIP2 EVA1B MT-CO1 LMO2 TESC GMFG MNMIP1 NBL1 KRT10 S100A4 RDH10 ENDOD1 OLFML2B LMNA PPBP XAF1 AQP3 PTGER2 CXCL2 CDKN1A CISH SIGLEC6 SLC11A1 GATM SLC22A17 TESPA1 SMIM3 GPX4 INKA1 MID1IP1 MPP1 SELL PLEKHO1 S100A10 ADGRE1 GLIPR2 UPP1 FAM120A ECM1 G6PD TSPYL2 IFT57 DNM3 GSTM3 IFIT1 DNASE2B PLA2G7 SERPINE1 SRPX LYVE1 MINDY1 PF4 SYNM NRGN RSRP1 CD52 APOD ARHGAP6 PVALB GNAS ANGPTL4 HSPA5 PTGDR2 ZFP36 MSMO1 CCL24 POC1A MYH9 PILRA AIM2 CMTM7 SLC39A3 MAPRE2 GALNT1 TARS1 MLLT3 PLAAT3 LTC4S NUDT4 TGIF1 SPON1 XRCC2 FCER1A RFLNB TGFB1 DUSP26 CAVIN2 HGD TMEM140 HSBP1L1 RARRES1 PDZK1IP1 UBA7 ARID5B SNAP23 SCAMP2 BET1 IRF1 IFI27L2 NT5M SAT1 BSG CD46 RAB33A SMOX DEPP1 ATP6V0A1 APOBEC3A CREG1 MAD1L1
Column: media-2.xlsx-Monocyte_Culture-Unnamed_34
Caption: gene expression profile as identified by the FindAllMarkers function in Seurat (Figure 2C and **Supp. Table 2**)

Genes (349): GPR171 TMEM131L CDK18 HIPK3 MARCKSL1 IGFBP2 PLAU SYNE2 YWHAQ PRCP FGFR1 FSCN1 C1QTNF1 IL4I1 GPAM SHTN1 CXCL16 TFEC MIA LAMP3 SDC3 GATD1 PLCL1 EAF2 RCSD1 KIF13A IGSF8 FBXO44 TIFAB NEK6 HES4 CYP7B1 CFP LAMC2 TOX3 RAMP2 VMO1 CDK14 PABPC5 SMAP2 ADAM8 SIAH2 TRAF1 SESN3 SOX5 ZEB1 ENPP1 BTG1 CLDN1 EVI2B NFKBID PURG ENOX1 UBC DUSP10 ADORA2A TES RAMP1 RPS7 TMEM119 ECE1 RALA MREG RAB30 IL4R KCNG1 CD83 CAPN11 TMEM150C CXCR5 RFTN1 RNF182 EPSTI1 MYADM RPS27L MGLL SAMSN1 CYB5A PHLDA1 SLC15A3 TRAF3 DSCAML1 RAB8B SOX4 TVP23A PDCD4 CDYL2 CAPN8 SWAP70 DACT1 KLF6 ANK3 EHF TBC1D4 DPYSL2 IL12B CKB SYNGR2 CALHM6 TAMALIN CPT1B SYNPO IDO1 SLAMF1 KIF21A REL VAMP5 AKNA ZPLD1 FDFT1 FGFBP2 DLL4 CCL17 IL15 PSD DNAI3 FNBP1L PREX1 SELENOM CST7 EBI3 CDH2 WARS1 CACNA2D1 ICAM4 IQGAP1 TSLP ZBTB38 PNRC1 PKD1 BATF3 ZNF581 BAIAP2 IRAK2 PRAG1 HPS3 GCNT2 ANKRD1 PAK6 FLT3 PLAAT3 RIPK2 CTSH CYTH1 UCK1 SHISA8 IL2RA FAM124A CALCRL CCDC80 TENM2 NUB1 TXN ITM2C ACKR3 TMEM176A CPVL IL7R GPR137B ECRG4 NFKBIA PAQR7 FGF9 FMNL3 WLS CSTL1 SPATC1 SNN GZMM NCR3LG1 NFKB1 RASGEF1B VOPP1 TUBB PLA1A VAV2 CD200R1L DST CGAS ATP2B1 ERCC6 CCDC6 HERPUD1 ZNF793 MED13L GPR183 DHRS3 TWIST2 ALDH8A1 GCGR NCR1 MAP3K14 RTN2 SDK2 FGD2 TNFRSF11B KHDRBS3 HLA-DQA1 RASSF3 NR4A3 RPS18 BCL2 UCP2 ETV3 ADTRP NFIB SERPINB9 TNNT2 NDRG1 CCK CYP2S1 RPS27A UGCG EPB41L3 ABCD4 ANKRD24 PSIP1 TCF7 IRF4 FMNL1 CNIH2 GALNT18 PLEKHF1 RPS4Y1 CSRP2 RASSF4 VIM IFI30 RGS1 GNAO1 FOXN2 GALNT12 CSF2RA MCOLN3 CCR6 ATOX1 CEP350 GPR22 CD200 PDZD2 TYMP INCA1 KHDC3L PXYLP1 BASP1 FAM241A MCOLN2 LAYN MLF1 HMGN3 TM4SF5 NIBAN1 LCP1 SCRN1 HR ANXA6 TREML2 CD86 TUBA1C ENTPD1 C1orf115 NSUN7 DND1 IZUMO4 RPL10 ID2 JAML GABBR1 DOCK8 BICDL2 CRYBG1 ADCY10 CLDN16 TNNI2 CERS4 SEMA7A TMEM256 ARHGAP22 CD80 PLEC PVR IGFBP5 CLNK SLC26A11 NCAM1 MMP25 RPS2 CCDC50 PLAAT4 SEC61B PLK2 CSTA CFLAR RALGAPA2 FCRL3 GADD45A BCL2A1 TMEM138 ZFP36L1 NRP2 IL1R2 PIK3CG AMER1 ACTG1 HIVEP1 IFNGR1 CTSB ZNF503 CD40 SRGAP1 PTPRF UBE2QL1 ZBTB10 CCR7 RPS4X ALCAM TUBA1A MAL ST8SIA4 PSMB9 GLS2 RPL3 LUZP1 TMEM132C NRIP1 EEF1A1 ZBTB32 MARCKS TMEM176B DOK5 ITGA1 FILIP1L TNFAIP8 SH3KBP1 P2RY10 RELT RAB9A TSPAN33 STAT5A IER3 EMP2 PPP2R2C PDGFA CXCL9 NOXO1 ACHE DIP2A TEX15 PRDX5
Column: media-2.xlsx-Monocyte_Culture-Unnamed_38
Caption: gene expression profile as identified by the FindAllMarkers function in Seurat (Figure 2C and **Supp. Table 2**)

Genes (347): OAS2 CDA C3AR1 CD14 PTGER4 WARS1 EPSTI1 FTH1 CYBA CD163 SGTB IRF8 FTL RNASE4 OAS1 ECM1 GK PID1 SMPDL3A SCARB2 ZNF267 MRC1 GPR84 EMP3 LGALS3BP RTN4 HK3 ACSL1 RIPK2 ADAMTSL5 GPRIN3 FBLIM1 MMP14 VMO1 CST3 CLEC5A KYNU PSAP COLEC12 PLAU DCN CAMP CYP27A1 IFI44 SDC3 MDM2 ATP6V0D2 CFD IGSF6 EML4 SQSTM1 BAALC ISG20 DDIT3 ACP5 C1orf162 CYBB CAST TNS3 FCGR2A ATF3 ALDH3B1 ITGAM ACOD1 CTSB LITAF MGST3 CYTIP RAB13 ARHGEF10L RHOU SPI1 DUSP6 PLOD2 C5AR1 IFI30 CAPG PLD3 TRIB1 NUPR1 MT-ND4 FOLR2 LILRA6 KLF6 SLC7A8 SLC7A7 COL6A2 SLC26A11 FYN PCDHAC2 VSIG4 PLA2G4C TKTL1 MEIS3 GCLC BTG2 SPSB1 EREG PLEC DAB2 MT-ND4L HVCN1 SORBS3 RAB7B GCNT1 SPP1 CPM SDC2 LPL TGM2 MITF NCF1 KLF4 ENTPD1 SLC11A1 MATK PDLIM4 IFIT2 PNRC1 MCEMP1 TYMP CD72 TNFRSF21 CTSD CD109 CHIT1 LGMN ADA2 HMOX2 TM4SF19 SELENOM HLA-DQA1 GNS GPR137B AIFM2 CCDC80 HERC5 S100A11 PLPP2 VCAN NDRG1 FCAR IFI6 IER3 MNDA MYOF IL7R OASL ENO3 TLR2 SERINC5 APLP2 SNX10 SIRPB2 LAMB3 PSTPIP1 SLAMF9 IFIT1 ID2 AHNAK PPARG LTA4H CDC42EP3 CTSC FABP4 A2M TNFSF13 RBM47 NCF4 ELL2 ZFYVE16 ANXA4 GPR34 ADM RND3 TCEA1 CYP1B1 MT-ND1 NT5DC2 CCL4L1 DDX60L CD53 NCF2 MSR1 CCR1 CLEC6A SGK1 EPB41L3 CYTH1 PLAAT4 CDH3 RNASE6 TFEB PRDX5 TUBA1C IL2RA DDX60 TREM1 EGR2 MMP9 RASSF8 IGF2R IFIT3 S100A10 CTSS PHLDA2 RIN2 LONRF3 OPTN TBKBP1 CXCL3 GPR183 GLIPR2 PKIB S100A6 TRIM25 SRXN1 SLC15A3 CSTA ITGAD TFEC CCL2 FN1 TCEAL9 CTSL GRN ATP2B1 RILPL1 ZYX SIGLEC1 DRC12 SDCBP GSDME KLHDC8B PLAUR ZNF395 SLC3A2 PLIN2 NFKBIZ RALA LRRK2 HS3ST1 ITGB2 NQO1 PYCARD PGM3 SLC39A8 AOAH TXNRD1 XG MMP19 AIF1 VNN1 LIPA ODAD3 LCN2 HOMER3 UCHL1 CASP1 MT-ATP6 LDHA EMP1 ATP13A3 C19orf38 CHI3L1 NRP2 CDKN1A IRF7 MYO1E ISG15 LRP1 MS4A7 ANXA5 SOD2 CLEC12B RCAN1 GPNMB CLEC7A CP CKB GADD45A C3 LST1 FGR SIGLEC11 FUCA1 EMILIN2 TFRC PRMT7 GIMAP4 CXCL16 HK2 P2RY6 MAG MGST1 PRCP IDO1 APOL2 HSPA5 FOS CD44 RDX ARHGAP26 HSD17B14 SELENOP TNFSF13B CIMAP1B SLCO2B1 SACK1G ZFYVE19 ZEB2 OSBPL8 CCL18 G0S2 AKR1C1 SERPINA1 FLRT2 MSC DPYD CSTB CREM PELI3 CYP2S1 NPC1 ANXA2 CD86 LYZ SLC2A5 SCN1B SLC7A11 PLTP WFS1 TRPS1 LGALS3 LGALS1 PLP2 FCGRT UBC TMEM51 CHCHD6 VIM ABCA1 CYP3A5 SMPD3 MX2 HMOX1 MX1
Column: media-2.xlsx-Monocyte_Culture-Unnamed_42
Caption: gene expression profile as identified by the FindAllMarkers function in Seurat (Figure 2C and **Supp. Table 2**)

Genes (158): VIPR2 TMEM212 ETS1 P2RY14 CTNNBL1 TTLL10 LDB2 ANXA4 PAFAH2 TNFSF10 RCSD1 ZNF581 CXCR4 GREM1 ITK ZNF662 GATA2 SCG2 SLC8A1 RHEX SRGN CPA3 GPR65 SLC30A2 PDLIM2 DACH1 MED23 PLAT FCGR1A DPP4 CMA1 NPM3 MT1M CTTNBP2 TXNIP ENPP3 RPL10 HRH4 LILRA3 PMP22 CPEB2 TTYH1 GM2A AP1S3 PRNP LAIR1 H1-4 MCM7 PSMB9 NTRK1 EPX LGALS1 CLDN14 SAT2 RPS3 GALC HPGD TIAM1 HGF NSG1 RAB44 CHPT1 ITM2A VCAN RPN1 CNR2 IL33R HSP90AB1 IRF1 SCARA3 SLC38A8 SLC25A41 SLC43A3 ODC1 NICOL1 LMO4 RPS4Y1 PRSS57 SNCB HDC ALOX15 TNFSF11 TBC1D10C PLD3 STAP1 CYFIP2 FCER1A RPS4X ALDH1A1 KLRB1 SERPINB6 RGS1 IL4R STX3 DHDDS GPR141 MS4A3 FAR2 ITGA4 SLC45A3 HMGB1 IMPDH2 TRAF3IP3 IL3RA LAMA4 MCM4 EEA1 ACSL4 RGS2 ANGPT2 POLR1F EMP3 CAVIN1 SLC4A1 HNRNPAB HOXA10 LAX1 STMN1 PURG OGN H1-3 RRM1 TENT5A RPL3 MGAT3 DLL1 GNPTAB TRIB2 CYSLTR1 PRDM8 NEDD9 STX1B SHCBP1L MS4A2 RASGRP4 FLNB FCRL3 ITM2C DBI PCSK9 PCNX1 BCAM TFRC PRG3 B3GNT5 RUNX1 PADI2 RNASE6 UAP1L1 TMEM154 ATP6V0A2 TAGAP PSTPIP2 TCF15 PLIN2 GPR12 KCNK5 ATP8B4
Column: media-2.xlsx-Monocyte_Culture-Unnamed_46
Caption: gene expression profile as identified by the FindAllMarkers function in Seurat (Figure 2C and **Supp. Table 2**)

Genes (540): CAMP MT1M MID1IP1 NCAM1 POFUT4 SBF1 MT-ND4L CREBBP PTPRC VCL STX1B GPR84 S100A8 ZNF484 GIMAP4 COX7A1 POLE STXBP2 FGR KAT2B XBP1 ADCY7 RRP12 AKR1C1 SERPINB1 HNRNPU APLP2 LEPROT USP3 CD300C IGSF6 CARS1 SSH1 HIF1A APOBR SKI MBD3 ANXA3 TNFRSF21 MAPK8IP3 ARHGAP26 CTSW RIOK3 CFP LRCH4 CYBB SERTAD2 ZC2HC1A IFFO2 ITGAV BRD2 MAT2A HERC1 DEDD2 ARMCX4 CAPG LENG8 SUCO STK17A CD44 SEC61A1 SYK GSDME CBX6 OAZ1 NCF2 PER2 MITF MECOM RHOBTB2 FCHSD1 CGRRF1 HIPK3 ASAP1 SFPQ PPP1R9B LRRK2 RNF144B NINJ1 BHLHE40 TBC1D2 CATSPERG MT-ND3 HOXA7 SCML1 NHLRC3 CORO1A MT-ND4 PSTPIP2 MEF2D PYGL CLIP1 ALDH2 CAMSAP2 SREK1 SPAG1 FES MYO1F CEBPD VCAN NAMPT TRIB1 JDP2 JAML PGD ALDH3B1 CCNL1 H6PD MS4A6A GBA1 ATAD2B DIAPH1 NT5DC2 SIPA1L1 ACSL4 SGPL1 OSTM1 SLC19A2 ARSA P2RY2 MX2 VPS8 ACTR2 EPHB3 TBC1D24 NFIL3 ASL ANXA6 SYNJ1 ACTR3 RFC3 RASA2 WDR83OS LDHA G6PD PLA2G7 HGF KLF11 MYH9 MT-ND2 MCM5 NAIP RHOB KCND1 ZDHHC7 MFSD1 MCEMP1 ARRB2 S100A11 ELK3 NBEAL2 MTMR10 RELT CSGALNACT2 STAC3 SLC8B1 KIF1C NSD2 PLEKHO2 LDLRAD3 PDE4B DOCK8 HIPK1 GPSM3 COX8A CCDC88B S100A9 DHRS4 TES ZBTB7B SEC22A ADGRG3 ERN1 WIPF2 ZYX IGF2R VAMP2 ATM UNC93B1 TLN1 PPT1 KIF16B CD52 ZFHX3 LST1 TOM1 IFIT3 CARD9 SPI1 KLF6 LY96 TFPI2 NAPSA SAMTOR PARP10 BMX NFE2 MTMR9 PILRA PIK3R1 FCER1G DHRS9 NABP1 CSTA ACP3 VPS13C PTPN6 SLC18B1 CAST RNF41 SLC15A3 CRACR2B RGS19 BRI3 ITGB2 TRERF1 MOSPD2 PSAP PADI2 LRRC25 SPTY2D1 DDX5 LDLR FAM91A1 SESN2 PLP2 SIGLEC9 VSIR BAZ2B LIMK2 ARHGAP4 PLXNB2 RALGAPA2 DOCK10 AOPEP FOXO3 ADAM15 TCIRG1 ARHGAP42 RDH5 CSF1R ANKRD13D MAN2B2 LONRF3 JARID2 FRY TKT PLEK SERPINB8 HEXB TSPO FNDC3B DBNL VWA5A DOP1B NQO2 BIN2 CAGE1 SLC66A1 HPSE MIDN ZBTB47 NEDD9 ZDHHC1 RNH1 CPED1 MNDA MT1E S100P CAVIN3 ENTPD1 TPM3 MTMR3 GAB2 GFOD1 PGAP6 SUN1 FLNA ANXA4 EHD4 HEXIM1 AHNAK MYOF ANXA5 PNPLA8 PRDX5 FCRL5 SNX10 UTRN SLC16A3 S100A6 SLC11A1 MRPL23 GAPDH YWHAZ ITGAM PYCARD MYO1G MICAL1 DPEP2 CAPN2 BRCA1 PRKACA SYVN1 GALNT3 MEGF9 ALOX5AP SNX21 RRAS MYH14 ANXA1 CHSY1 MVP GCNT1 LRRC8B UPP1 CTSA EIF3A ZBTB43 GALNT10 KCNAB2 ITGAL TPM4 PTK2 DMXL2 FPR3 NCOA4 CAMK1 CATIP NDE1 PLD3 LPCAT2 NOTCH2 OSM GRN RBBP6 VIPR1 EMP3 CLN8 ZFP30 IQGAP1 LBR CTSB S100A12 MMP25 PCF11 SHKBP1 MYO5A SH2B2 S100A2 TNFAIP3 EMB FOXN2 LYZ AOAH PDE8A BLVRA ATP1B3 ITGB1BP2 FN1 PDLIM2 ATG9A GLTP TMEM154 CYBA AP1S2 PRMT2IP LAMTOR4 VASP TMEM107 FOSL2 NOD1 OLFM1 CTSK IVNS1ABP DENND2A CD63 GNS SDCCAG8 LYST PGBD4 PPM1M TYK2 MAPKAPK2 DNASE1L1 CFL1 ARL4A RNASE6 EIF5 PSTPIP1 SLC30A1 TTC13 B3GNT8 EAF2 INPP5A CKAP4 PLCB1 TESC MTCH2 ARG2 AGTRAP TM6SF1 ATP6V0D1 TMED10 RP2 GLRB CDC42EP3 MGAM NXPE3 CSF2RA GNL1 TAX1BP1 ASAH1 KEL ZEB2 MAP4K4 SH2B3 ANKRD9 CD1D ADD3 TFEC PRKD3 EAF1 ACTB ADA2 SAMSN1 RAB27A PAPSS2 PLCB2 ANKRD26 SLC8A1 RBM47 ZBTB6 TNFSF13 PFN1 ARHGEF10L ATP6V0A1 GPR141 PTAFR RENBP ATP6V0B PNPLA6 FCGR1A SLC7A11 YTHDF3 TET2 ANXA11 TPM1 DPP9 JAK1 TRAF4 MAFG USP24 PITPNM1 ANXA2 PIK3CG RFX3 WDFY3 PPP1R18 IRF5 MT-ATP6 ACSL1 CDKL3 RCAN3 NET1 GLIPR2 MYO9B DPYSL2 TLR4 CEP350 SREBF1 FAS FGD6 ABCA5 SLCO3A1 KCNQ1 ABHD17C ADAM8 BCL2L15 APAF1 ZNF217 PLEC MEFV RGL2 GSTP1 SOAT1 ITGB7 ZMAT1 SIRPB2 CRAT SEMA4A CD151 FAR1 LCP1 MGST1 PSMA7 POU2F2 RNASE2 ELL2 GDAP2 ENTPD4 TMEM131 S100A4 NACC2 ZFYVE16 EGR2 HSPA5 TMEM38A ARHGEF17 CD164 MAP3K2 MED13L PROK2 VAT1 PDE5A ATOSB SH3KBP1 PI4K2A RAPGEF2 SPATS2L SDC2 LFNG CITED2 ICAM3 C17orf107 NRM LAPTM5 RNF130 RPGR MFAP3 PRAM1 LACTB CAP1 AGO4 EMILIN2 RXRA C19orf38 ATP9A BAIAP2 CSTB
Column: media-2.xlsx-CD34-Unnamed_2
Caption: gene expression profile as identified by the FindAllMarkers function in Seurat (Figure 2C and **Supp. Table 2**)

Genes (241): INPP4B NOVA1 MAT2A FUOM CDKN2C PEAK1 RAN ALDH1A1 RGS16 ATG9A UBL3 FRAT2 SH3D19 ENG CDK6 AIRE RRP12 PLEKHH3 MECOM GAL HMBS MYO1G MLLT11 HBG2 TRIM29 USP24 RHAG AQP3 SUSD6 PAPSS1 CEP290 RDM1 DYNLT2 PDCD4 CSF1 P2RX1 UNG MT-ATP8 SLC38A8 VCL ZNF16 PRNP PC KMT2C GDF11 FADS3 BLVRB CCDC34 DIAPH2 PRKDC RANBP1 NBEAL2 TSPYL4 KLF1 EEF1A1 RPLP0 SLC14A1 RPL7A NECAB1 AHSP KTN1 RACK1 TMEM131L ZDHHC21 NUCLEOLIN CDKL2 DHRS4 WDR26 AGO4 KCNA3 PRSS57 UPP1 CD40LG NEGR1 FLI1 SUZ12 PNPLA6 GNL1 PKLR RPS18 RPL27A RWDD4 NID1 MT-CO1 EPOR ARL10 LXN PDE3A RCAN1 NT5M DLK1 NDFIP1 CDH13 SLC66A3 HDAC7 LAT KIF16B LRRC75B YPEL4 ZNF521 MYH10 GPX4 AMD1 MYL4 TTC23L CLSPN PLXNB2 CENPM GSTO1 SLC40A1 GALNT3 EFCAB8 TRPC6 TSPAN32 RFESD CA1 GPR174 RELT PLAT NFE2L2 PDCD10 HMGN5 DOCK10 ATAD2B CD47 CTNNBL1 ZBTB21 GLRX RALGAPA2 BLVRA SYNJ1 MT-ND3 ABCA5 MCM3 OGN TRIM10 HSBP1 MYO9B GATA2 ZBTB16 TSSK4 RPL10A TAF1D CANX LRRC75A NOLC1 ZNF800 CHAF1A SLC39A3 ADGRG1 GFI1B PRKCB PRC1 TRIB2 DNAJB4 MT-CO3 OSBPL10 MCM4 CLU SESN1 RPL32 FKBP4 RPS4X RPS5 SYNGR1 ANKRD28 HSP90AB1 HNRNPAB ARMCX2 ITGB3BP DENND4A UROD MCM6 CD82 GATA1 TPR FADS2 C1QBP RNASE1 SLC39A8 FAM91A1 ATAD5 KCNH2 LMO2 SAMD9 COXFA4 ZDHHC3 CFAP70 KCNN4 TNFRSF14 HYAL3 ZNF462 EIF3A TFRC SPTA1 GLRB ITM2A ABCB1 IL6ST LGALS3BP EXOSC7 NPM3 MCM10 ZNF154 FDXR DCTPP1 WIPF1 RPL3 STX1B GCNT4 NFE2 PLIN3 XK EEF1B2 H1-3 ANK1 RPL12 MCM2 ATP6V0A2 ANXA4 HMGA1 ATM IL37 RASSF3 RRM2B ALOX15 ACMSD CDKN1B MEIS1 PRG3 GLCCI1 SCN2A RNASEH2A GPR22 HBB GABARAPL1 AIRIM SNX5 CD320 SIRPB2 DUSP14
Column: media-2.xlsx-CD34-Unnamed_6
Caption: gene expression profile as identified by the FindAllMarkers function in Seurat (Figure 2C and **Supp. Table 2**)

Genes (562): IGSF6 ATP2B1 TREM1 ADRB2 ATP13A3 ZNF14 CFP LPXN PDLIM5 PRCP ATP1B3 CFD MEFV CAMP TRAF1 KIF16B VSIR SLC2A3 CORO1A WDR83OS GNA13 RENBP USP30 AKR1C1 SGK3 LRP1 IFI30 SLC7A7 LGALS3BP SAMSN1 CDKN1A AP1S2 ANXA2 FLNA HBEGF MX1 SOX6 NECAP1 TOM1 SAMHD1 LYST LDLR LST1 PDE4B CD151 PRDX5 CATIP NCAM1 SESN1 ARF6 GABARAPL1 TIPARP MFSD1 CXCL2 PRKCD AOAH TNFRSF21 RNF130 DNAJB1 EGR1 DIAPH1 ITGAM TENT5A ZNF267 WDR45B CACNA1F HMOX1 ZNFX1 STX3 G0S2 SLC35F6 YWHAZ CCDC174 SCARB2 CD44 GNS RGS19 ELK3 SERINC5 KIF3B SESN2 ARHGAP42 VASP EGR2 BAG3 CTSL HEXB ADAM15 ENTPD1 AGTRAP ABHD17C CYBB GPR65 SLC15A2 SIGLEC9 ZFHX3 SLC11A1 DPYSL2 RNASE1 OLR1 ALDH3B1 CSAD BLVRA MAG BHLHE40 TLR4 TUT7 TRIM23 TRIB1 MTMR3 FOSB MCEMP1 IL4R MTCH2 PLEC ZEB2 NFKB1 SYK GAB2 SLC15A3 CTSA DOCK8 SH3BP5 ISG15 CSTA SLC8A1 CBR1 RGL2 SCML1 LOXHD1 SPATA6 GPR162 P2RY2 ST8SIA4 ZSWIM6 LDLRAD3 FES HPS3 SIPA1L1 NEDD9 S100A12 RGL1 HGF ZFC3H1 VAV3 EPSTI1 LGALS3 FNDC3B IFNGR2 SIRPB2 ANXA3 SPAG1 SGMS1 EEPD1 H6PD PALLD PLAUR RASGEF1B FAS NAMPT NCF2 S100A2 TCIRG1 RNASE4 NUPR1 ARG2 CLIP1 ACSS2 CBX6 GIMAP4 NFKBIA SUCO NACC2 SRXN1 BCL6 TLR2 IPCEF1 FKBP15 PID1 EFHB GLTP FRY SOD2 NFIL3 ITGAV IL1B ABCA1 SLC8B1 KLF10 UPP1 CYRIA SERPINB2 SLC16A3 CSF3R CASP1 STXBP2 S100A4 BAIAP2 BACH1 LDHA ACSL4 CSTB PLEKHG2 SPI1 CAP1 IFNGR1 FCGR1A ARL10 ZFP36L1 HK2 ZNF528 VIM PRDM1 IER3 LRRC8B NR1D1 GDPD1 SERPINA1 LTB4R CPVL SERTAD3 PTGS2 RIPK2 GSDME MARVELD2 ZNF703 FOSL1 GSTP1 CTSB CRIP2 PRKACA RNF144B TOP6BL MAP3K8 ZBTB43 CD83 ETS2 JAG1 PRRG4 LY96 SERPINB1 SDC2 FPR3 NOD1 CAPN2 SSH1 BASP1 RHOU MAFG BCL2L11 ACTR2 C9orf72 IGF2R ANXA4 GPCPD1 TSPYL2 RNF41 ADCY7 ITIH5 C17orf107 GPSM3 GLIPR1 PLA2G7 SLC9A9 VCAN PLP2 TGFBI STAC3 QPCT ZFP36 CLN8 VWA5A PSME2 CCSER1 PLAAT4 TRIB3 PAPSS2 KLF4 FGR ANXA5 RIGI MX2 TIAM1 PTAFR GADD45B APOBEC3G BCL2A1 ANKRD9 RGS2 SAT1 MAML3 PSTPIP2 VPS13C CCR1 TYMP APLP2 ATF3 CSF1R MARCKS FUT7 DIAPH2 PLEK NCOA4 PSTPIP1 APOBEC3A KLF6 EAF1 GLIPR2 WFS1 GRN ICAM3 ACSL1 PPP1R15A HCK ASAH1 B3GNT8 NQO2 INSIG1 CCDC88B CARD9 CHST2 TNRC6B TPM3 NR4A2 SERPINB8 MBD3 CAMTA2 RTN2 FTH1 LAMTOR4 HLA-DQA1 CGRRF1 STAT1 S100A6 ALDH2 RAP2B CTSK EREG MITF MT-ND2 CPM IQGAP1 PYGL SGK1 S100P CLCN5 PLEKHO2 RNASE6 DHRS4 S100A9 ATP6V0B UBC DOP1A TAGLN2 IGSF8 GPR141 PRMT2IP ZFYVE16 TLR1 CCNL1 PTPRC ZDHHC1 TNFSF13 NDRG1 IFI6 NET1 S100A11 STX11 FTL DBNL TPCN1 TPM4 DAPK1 PTGER4 SAMD9L ELL MAP4K4 CYTIP DUSP6 CLEC6A PLIN2 RIN2 SKI DEDD2 BRI3 CD14 PGD MID1IP1 GPRIN3 DSEL DYNLT2 ANXA6 UBL3 TLN1 ANXA11 ARSA DMXL2 DOK2 ITGB1BP2 OAZ1 APOBR MAFF SPATA2L CCL4L1 RSPH9 NPC2 GPR183 CLEC2B IVNS1ABP LRRC25 RGS1 MVP PGAP6 SGPL1 SH2B2 SLC18B1 LMNA LACTB VEGFA UAP1L1 ADA2 CD48 LGMN JAK1 TKT ZNF180 CTSS RNH1 KBTBD11 CATSPERG SEMA4A BTG1 ARRB2 TGIF1 S100A8 TBC1D9 JARID2 AIRE ITGB2 CRAT CST3 ZYX TAGAP ARL5B NLRP1 EMILIN2 PLBD1 USP3 HBS1L OSTM1 EHD4 MGAM CARS1 TYK2 CD52 PECR TIMP1 FCAR AMN1 KLF12 BAMBI RBM47 LILRA2 PADI2 FGL2 PLEKHO1 KLF7 MYO1F IRF5 ATXN1 BAZ2B FOSL2 NCF1 ELL2 C19orf38 TNFAIP3 FOXN2 JMY ASL CLEC10A CXXC5 SOAT1 MTMR9 CIMAP1B NOTCH1 ITGB7 ITM2B KCNAB2 TNFSF13B CD163 VWA3B MS4A6A EIF5 MID2 AHNAK GSAP B2M RASSF3 TYROBP TFEC ARL4C LAPTM5 HPSE IFIT2 AGO4 TBC1D24 PPT1 TPST2 TSPO ARHGEF10L MYO18A PNPLA8 ACP3 PNPLA6 DYNC2H1 DNAJA1 GADD45G LFNG IFI27L1 LRRK2 PSAP MXI1 ISG20 HIP1 ZNF471 OGFRL1 EMP3 PDE4A MMP25 FGD2 CEBPD SNX24 RRAS DDIT3 EVI2B CAST ANXA1 AREG FBXO30 IL1RN TMEM120A MAML2 CD74 SLC7A11 FOXO3 CSRNP1 PILRA NINJ1 HFE CSGALNACT2 JAML CD86 G6PD BIN2 LCP1 JDP2 FN1 CYBA NR4A3 TBC1D8 TGFBR1 OSM
Column: media-2.xlsx-CD34-Unnamed_10
Caption: gene expression profile as identified by the FindAllMarkers function in Seurat (Figure 2C and **Supp. Table 2**)

Genes (260): NNAT PPP1R16B CTSH RPS7 PLSCR4 ARMCX2 ZBTB43 ANGPT1 TTC24 VWA3B BEX1 GPR68 CAMTA2 SH3BP5 PGBD4 GIPC2 RILPL1 MLF1 ZDBF2 MICU3 YTHDC1 PARD6B CHST7 APOE MROH8 MT-ND6 EHD2 GIMAP7 SHANK3 ENG MT-ND1 ITM2B CEP290 ZNF107 EGR1 FLNA ZC3HC1 DACH1 PLAAT4 SPAG4 HSPB1 HES1 PBX4 DNAJB4 RTP4 KIF1C ZBTB20 EEF1A1 RPL3 TULP3 CCDC88A SPINK2 UBC MTMR9 ZFP1 GRIK1 CNTRL EIF4A2 B2M CD81 RPL32 ZC3H6 CTDSP2 TNKS2 IFITM10 OSCP1 USP51 SOX4 ZFP36L2 MCF2L HTR2A OLFML2A FOSB SH3YL1 STAP1 LBH GCNT4 ZNF704 RNF24 ATP8B4 MCL1 SMOX RPL10 LAMA4 GRID2 LDB2 MLLT3 GRAMD1C DDX5 SMARCA1 CEP350 MAML3 STAC SORBS1 TCEAL5 TAL2 SCN9A CISH HVCN1 GPR22 ZDHHC21 SLC22A17 APOL2 HOXA10 PDE3A PARP11 RPS18 TRPC6 TLCD5 RBPMS TCEAL7 CBLN2 ZNF521 CACNB4 ARL5B TMEM273 RPS2 IRF9 GDPD1 BEX2 PBX1 RGL1 SUSD6 MAST4 TNFRSF6B MSRB3 OSBPL10 TMEM107 MAFF TTC13 IFIT5 RGS1 HSP90AB1 GRIN1 RPS4X CARMIL1 COL6A2 RPL10A NOTCH4 RGS2 TRIM68 RPS5 TNIK PTPRC ADORA2A FGFR1OP2 ACSM3 CLU DOCK3 SPIN4 RAB27B ZNF165 P2RY14 MEIS1 EFHB ATF3 GNAI1 KCNK17 ZNF462 MECOM SPTBN1 IRF1 RPL28 TNS1 APOA1 DSC2 ITM2A TGFBR1 DNAJA1 ZSCAN31 SYPL1 CD48 CBX7 HTR1F CNN3 HLF ITM2C TRAF4 ZNF471 SH3RF2 S100A1 ABCB1 IFIT1 TGFB2 PDLIM2 NCOA7 HOXA7 DSG2 NHSL2 TCAF1 FAM3B RPL12 TSPYL5 CFAP70 WIF1 UCHL1 GPR183 RPL18 PPM1N GLIPR1 KCNA6 DCHS1 RAB37 CD164 ATP1B1 CLIC2 NPM3 ZNF154 SCML4 MMP28 WDR5B BST1 TESPA1 BEX3 NOVA1 MIER3 C20orf96 PATJ FAT4 IFI27L1 HOPX NFIA APEX1 DENND2B LRCH2 TMOD1 TNFRSF21 SELENOM PRMT9 ZNF503 SOX6 JAKMIP1 ABLIM1 PLAG1 CTHRC1 CRACR2B TUBA1A RPS23 WDR27 SSH1 NOTCH1 SYTL2 MAGI2 HEMGN FLT3LG CARF FOS IGSF8 SPOCK2 RACK1 H2AC8 BEX4 CASC3 EEF1B2 CDKL2 TMEM176B TPD52L1 PIP NSG1 PRKACB
Column: media-2.xlsx-CD34-Unnamed_14
Caption: gene expression profile as identified by the FindAllMarkers function in Seurat (Figure 2C and **Supp. Table 2**)

Genes (81): RPS5 MLEC RNASE10 RPL3 MCM6 NCOA4 PRSS57 NKG7 MANF PPIB CALR MIF PDIA6 PRTN3 P4HB ELANE NOLC1 PURG LRP3 RPLP0 RPL12 IL18BP CYB5D2 PROM1 C20orf96 PPA1 DYNLT2 SYNGR1 CTSG AP5Z1 ZDHHC21 ALOX12 TEKT2 SLC25A5 NPM3 C1QBP RAN KLF11 RAB44 CAV2 GDPD1 RNF41 BEX3 MYC DCTPP1 IFIT5 CRELD2 EIF3A RPS12 RPS7 RPS23 RPL28 CLIC2 SIAE MGST1 MS4A3 SLC2A5 APEX1 PMP22 ANPEP EEF1B2 SEC61B GJC2 DUSP6 ATP9A RPL7A CD33 MPO CAVIN1 RHEX TCEAL7 AKR1B1 MT-CO2 DENND2B RPL22L1 HYAL3 MGLL CEBPE RPL32 VAMP8 CLEC11A
Column: media-2.xlsx-CD34-Unnamed_18
Caption: gene expression profile as identified by the FindAllMarkers function in Seurat (Figure 2C and **Supp. Table 2**)

Genes (84): RPLP1 SLC2A5 MGAM HOMER3 LEPROT ATPSCKMT RNF24 MICAL1 SERPINB10 PDE5A PALLD ADD3 MT1E PAPSS2 TMEM156 ZNF14 ZNF44 ABTB1 PRKD3 CAGE1 CCDC88B LYZ CD63 APOA1 UNC79 VWA3B SEC61B ANXA5 AP5Z1 CSF2RA LAMTOR4 CD1D POFUT1 RPS23 RPLP0 RPL7A POFUT2 NDUFB9 RPL28 MT-ND2 ASAP1 MRPL23 GPR84 SIAE IFNGR1 MFSD1 CHSY1 MBD3 OSTM1 AZU1 MAN2B2 NQO2 AFF2 ARID4A ZNF484 SAMD9L RPL12 RDH5 PLA2G6 NCOA4 CSF3R AKR1B1 PRTN3 PLEKHM1 PXK TMT1B PYCARD ALAS1 MT-ND4L CIMAP1B NID1 SLC8A1 MRPL33 MPO MITF PLD4 EIF3A SLC16A3 FKBP15 RNASE10 RBBP6 RPS7 RHOBTB2 MGST1
Column: media-2.xlsx-CD34-Unnamed_22
Caption: gene expression profile as identified by the FindAllMarkers function in Seurat (Figure 2C and **Supp. Table 2**)

Genes (144): FGL2 ELOVL7 LMNA OLFM1 SLAMF9 CD1C HVCN1 CD74 MAP3K8 MVP C1orf162 MT-ND6 IL3RA NR4A2 ZDHHC21 BASP1 SDC2 TAGLN2 GPR183 TUBA1C TMC4 HIC1 ABCD2 FAM167A RGS10 NCALD IGFBP6 CAPN2 LGALS1 DISC1 TNFSF13 HLA-DQA1 CLNK ARF6 CLEC10A NEGR1 MRPL33 CARD9 DPYSL2 CD63 PKIB TMEM229B PID1 CALM1 MT-CO3 CCDC88A MYBL1 POU2F2 COTL1 MT1M LIX1 CD44 PATJ PLAC8 ADCY7 IRF8 WRN BATF3 ZCCHC3 S100A10 GCNT1 MAFG SLC25A5 FGD2 CLEC2B ACTR3 ANXA2 ACTB PPM1J ENTPD1 PDE4B PRKCD PPT1 RGS2 CPVL FCGRT AKR1B1 NGFR BAALC FLT3 PNOC SH3D19 HSPB1 CD2 ITGB2 BIN1 PPA1 MYO1E DBI UNC93B1 TNFSF8 ENHO TMED10 ANXA5 EMP3 CFL1 FAM114A1 CCND1 PTPN6 TLR3 ACTG1 FCER1A PPP1R16B VAMP8 SPI1 ACTN1 CCDC50 TANGO6 RDH5 REL JAML SCML1 DDT LDHA TAMALIN CORO1A RHOC UBE2S UCP2 NFKBIA TUBA1A SHTN1 AQP3 WDFY4 CD83 CST3 PLP2 NICOL1 IL18BP PSME2 PSMB8 ITGB7 SAMHD1 AREG MS4A6A ITGAL APEX1 RGS1 MIF CSF2RA TIFAB TENT5A PSMB9 PPIB
Column: media-2.xlsx-CD34-Unnamed_26
Caption: gene expression profile as identified by the FindAllMarkers function in Seurat (Figure 2C and **Supp. Table 2**)

Genes (240): BMX PPT1 KPNA2 CKAP2L CORO1A CDC25C IQGAP1 CENPF PFN1 MICAL1 ATP6V0B S100A9 SUZ12 CENPM CD63 SMC6 MT-ND2 ANKRD44 ACTR2 KIF18B CCDC112 TET2 NDUFB9 EGR2 MTCH2 PYCARD TKT PI4K2A CAPN2 CDKN2C KIF2C ADCY7 OLFM1 MVP FANCI MELK CSF2RA ATAD2 MT1E NSD2 ERCC6L TMT1B MFHAS1 COX8A PARPBP ARMCX4 RNF144B TPM3 RGS19 MS4A6A MCM4 CLIP1 MAN2B2 FPR3 FLVCR1 PRDX5 KCNA3 DOCK8 ATPSCKMT RRM2 DYNC2I2 MTMR9 P2RY2 ECT2 AREG AZU1 ACTR3 F12 HMGB3 MYBL2 LST1 SMARCA1 SPAG5 NEK2 MBD3 MT-ND3 LEPROT CYB5R1 OSM CTSB IRF5 GLTP MYBL1 LBR H2AC20 H2AJ SLC8A1 CASC3 NEIL3 PLXNB2 COQ10B ANXA5 MS4A4A TYMS RARRES1 ADA2 H1-4 CDK5RAP2 ANKRD9 GSTO1 WDR83OS HFE CHPF SHKBP1 CCNF SHCBP1 KLF12 PDE5A STXBP2 TPM4 JARID2 RNASE6 TMPO CALM3 IGSF6 TOP2A RRM1 H2AZ2 SPAG4 SERPINB1 BRCA2 GTSE1 PLK1 CIT RPA3 TACC3 RAD51AP1 CEP295 MYO1F CAVIN3 MEFV PLEKHH3 CGRRF1 LIPT2 NT5DC2 KLHL11 RAPH1 FAM111B STAC3 HMMR LAPTM5 RAD21 LCP1 NCOA4 MFSD1 PLA2G7 RFC3 ASAP1 MRPL23 GNS LAMTOR4 HSBP1 ARSA RDH5 ZEB2 MT-ATP6 TPX2 ZC3HC1 ACSS2 CCNA2 PLP2 CLEC6A CFL1 TLR4 GAPDH TMED10 PTPN6 MT1M CDCA8 CCDC167 DBNL SH2B3 EMP3 PSMA7 FOXM1 NCAPH2 KIF20A APOBEC3G NLRP3 H1-3 MYO1G AHNAK JPT1 VWA3B KIF4A BAG3 AGTRAP DBI MNDA LDLRAD3 HNRNPU CAPG CAMK1 MGST1 DBF4B ARHGEF39 NFE2 ARHGAP19 MINDY1 CENPW UNC93B1 PLD3 EAF2 TBC1D24 CATIP CAP1 ACTB KLF6 HP1BP3 DPYSL2 ANXA1 OAZ1 HGF PRKD3 SERPINB8 S100A8 DIAPH1 ITPRIP DBF4 PGD ANP32E APLP2 EMC9 RNASE2 MYOF SERPINB10 YWHAZ SUCO PRG3 CIMAP1B TMCC2 AP1S2 HSPA5 LYZ BUB3 GBA1 KIF15 LMNB2 SPATA6 ASPM
Column: media-2.xlsx-CD34-Unnamed_30
Caption: gene expression profile as identified by the FindAllMarkers function in Seurat (Figure 2C and **Supp. Table 2**)

Paper: PMC10081177 (part 2 of 4)
